Source: Rummagene, which extracts columns of genes from supplementary tables. Genes are given as human symbols even where the study used another organism, and not in the table's order.

Genes (9): B3GNT7, BCL11A, FRMD4A, HLA-DPB1, HLA-DRA, RUFY2, SCG2, SLC2A1, TRIM58
Column: v1.xml-Table_2-mRNA_up_in_MDD

Paper: PMC4254393
